Paper: PMC6363229 (part 1 of 9)
Source: Rummagene, which extracts columns of genes from supplementary tables. Genes are given as human symbols even where the study used another organism, and not in the table's order.

Column: pone.0211773.s004.xlsx-D15_V_D90_Kashmiri_S4a-Table_S4a_Differentially_expressed_genes_between_D15_early_lactation_vs_D90_mid_lactation_in_Kashmiri_cattle
Caption: D90, D90 vs D250, and D15 vs D250, respectively in Kashmiri cattle (Fig 2a, **S4 Table**)  Differentially expressed genes between (a) D15 vs D90, (b) D15 vs D250 and (c) D90 vs D250 in Kashmiri cattle; and (d) D15 vs D90, (e) D15 vs D250 and (f) D90 vs D250 in Jersey cattle; and (g) D15 vs D15, (h) D90 vs D90 and (i) D250 vs D250 between Kashmiri and Jersey cattle.(XLSX)  Click here for additional data file
Genes (1229): AACS, AAGAB, ABCC1, ABCD1, ABCD4, ABCG2, ABHD11, ABHD17C, ABLIM1, ABO, ACACA, ACCS, ACO1, ACSS2, ADAMTS8, ADARB1, ADCY6, ADGRA1, ADGRF5, ADGRL2, ADGRV1, ADH5, ADI1, ADORA2A, ADSS1, ADTRP, AGFG2, AGO2, AGPAT1, AGR2, AGRN, AKT1S1, ALAD, ALDH3A2, ALDOC, ALG14, ALOX15, ALS2CL, AMOT, AMOTL1, ANK3, ANKRD6, ANTKMT, ANXA1, AP1M2, AP1S1, APCDD1, APOE, AQP3, ARFGAP3, ARHGAP15, ARHGAP24, ARHGEF12, ARHGEF16, ARHGEF17, ARHGEF3, ARHGEF5, ARHGEF6, ARL4A, ARL4D, ARMC9, ARPC1A, ARPC2, ARSB, ARSI, ASAP1, ASAP3, ASCL2, ASF1B, ATP10A, ATP11C, ATP1B3, ATP2C2, ATP4B, ATP5F1D, ATP6AP1, ATP6AP2, ATP6V0C, ATP6V0D2, ATP6V1C2, ATXN7L3B, AZGP1, B3GNT7, B4GALNT3, B9D1, BAHCC1, BARX2, BCAR1, BCAS1, BCCIP, BCKDHA, BDH1, BDH2, BGN, BICDL1, BICDL2, BLNK, BLOC1S6, BLVRA, BSPRY, BTBD3, BTC, C15orf40, C1QA, C1QB, C1QTNF1, C1QTNF5, C1orf115, C1orf198, C1orf210, C2CD2, C2CD4D, C2orf72, C8orf33, CA6, CA8, CACFD1, CACHD1, CACNA1H, CADPS2, CALD1, CAMKK1, CAMKK2, CAMSAP3, CAND2, CAPG, CAPN14, CAPN6, CAPSL, CAPZA1, CARMIL1, CARS2, CAVIN1, CBLL1, CCDC102A, CCDC13, CCDC152, CCDC160, CCDC28B, CCDC69, CCDC91, CCL2, CCL22, CCL28, CCN5, CCNE1, CCNL1, CCR2, CCR7, CD163, CD164, CD19, CD2, CD28, CD2BP2, CD320, CD3D, CD3E, CD3G, CD4, CD44, CD48, CD5, CD53, CD59, CD68, CD74, CD79A, CD79B, CD83, CD86, CD96, CDC25A, CDC25B, CDC42BPG, CDC42EP4, CDC42SE2, CDCA7L, CDK10, CDK18, CDK5RAP3, CDK7, CDKN1A, CDKN1C, CECR2, CENPB, CEP170B, CES2, CFAP36, CFAP410, CGA, CGN, CGNL1, CHCHD6, CHID1, CHLSN, CHMP2A, CISD1, CITED4, CKB, CKS2, CLDN3, CLDN7, CLDN8, CLEC3B, CLIC1, CLINT1, CLMN, CLN6, CLPP, CLTA, CLTB, CMKLR1, CNEP1R1, CNIH4, CNN3, CNOT2, CNOT6L, CNOT9, CNTFR, COA3, COA5, COL14A1, COL5A3, COL9A1, COMMD7, COPE, COPRS, COPZ2, COQ8A, CPLANE2, CPM, CPQ, CPT1A, CRABP2, CREB3L1, CREB3L3, CRTAM, CRYBA4, CSF2RB, CSKMT, CTDSP1, CTDSPL, CTLA4, CTNNA1, CTNNAL1, CTNND1, CTPS1, CTSA, CTSB, CTSC, CTSH, CTTN, CUEDC1, CXCL12, CXCR3, CYB5A, CYBA, CYRIB, CZIB, DAB2IP, DAGLA, DAZAP2, DBNDD2, DCXR, DDAH1, DDIAS, DDR1, DDT, DEGS1, DENND2B, DENND6B, DEPDC7, DEUP1, DGLUCY, DHRS1, DHRS11, DHRS12, DHRS13, DHRS3, DHRS7, DIPK1A, DLG3, DLGAP4, DMP1, DNAJC12, DNASE1L2, DNASE2, DNLZ, DNPH1, DOCK1, DPH7, DPP10, DPYD, DPYSL2, DSE, DSP, DTX4, DUSP11, DUSP23, DUSP3, DYNLL2, EBNA1BP2, ECE2, ECHS1, ECI1, EDF1, EDNRB, EEF1AKMT1, EEF2K, EFHB, EFHD1, EFS, EGR1, EHF, EHHADH, EIF1, EIF2AK1, EIF4EBP1, ELAPOR1, ELF5, ELMO3, EML6, EMP3, ENAH, ENO4, ENPP1, ENTREP1, EPB41L4B, EPB41L5, EPC2, EPHA1, EPHB3, EPM2A, EPN2, EPS8L1, ERBB2, ERBB3, ERCC6L, ERP29, ERP44, ESRP1, ETNK2, EVA1B, EXOSC4, EXOSC5, EXOSC7, EYA2, F11R, F2R, FABP3, FABP4, FABP5, FADD, FAH, FAM107A, FAM110A, FAM114A1, FAM120B, FAM162A, FAM174B, FAM177A1, FAM181B, FAM229A, FAM234B, FAM241A, FAM241B, FAM78A, FAN1, FARP1, FASTK, FBP1, FBXL12, FBXL15, FBXL19, FBXO10, FBXW9, FCMR, FCSK, FEM1C, FERMT2, FGFBP1, FHIP1A, FHL1, FHOD3, FKBP15, FN3KRP, FNBP1, FOLR2, FOXP1, FPGS, FRMPD3, FTH1, FUBP1, FXYD5, FYB1, FYN, FZD4, FZD5, G0S2, GADD45G, GADD45GIP1, GALM, GAMT, GAS6, GATD1, GCAT, GCDH, GCHFR, GCK, GCSAM, GFER, GFUS, GGA2, GGACT, GINS1, GIPC1, GIPC2, GK5, GLCCI1, GLRX5, GLT8D2, GM2A, GNA11, GNA12, GNA15, GNAI2, GNG12, GNG2, GNPDA1, GNRH1, GNS, GOLGA7, GORASP1, GP2, GPAM, GPAT4, GPD1L, GPHN, GPKOW, GPNMB, GPR137B, GPR171, GPR68, GPRC5B, GPRC5C, GPT2, GPX2, GRAMD1B, GRAMD2A, GRB10, GRB7, GRHL1, GRK4, GRN, GRTP1, GSS, GSTK1, GSTM3, GTF2H5, H1-0, H2AC20, H2AZ2, HACD4, HAGHL, HAPLN3, HARS1, HBB, HCRTR1, HDAC10, HDGF, HDHD3, HEG1, HERPUD2, HES2, HHATL, HHIPL2, HIBADH, HLF, HOMER2, HOOK2, HPN, HR, HS1BP3, HS3ST6, HSD17B10, HSD17B11, HSD17B7, HSPA6, HTATSF1, HTRA1, HYKK, ICA1, ID2, IFI30, IFI35, IFNAR2, IFRD2, IFT46, IGSF5, IL11RA, IL17B, IL17RC, IL1R1, IL21R, IL33, IL34, IL7R, INPP5D, INPPL1, INSC, INTS11, IP6K3, IQCE, IRAK1, IRAK3, IRF4, IRF6, IRS1, IRX1, IRX3, IRX5, ISCA2, ISOC1, ISOC2, ITFG1, ITGA8, ITGB2, ITK, ITSN1, IVD, JAM3, JCHAIN, JOSD2, JUP, KASH5, KCNAB2, KCNF1, KCNJ15, KCNK5, KCNN3, KCTD12, KCTD14, KDF1, KHDRBS3, KIAA1217, KIF11, KIF16B, KIF26B, KLF15, KLF9, KLHDC7A, KLHDC8B, KLHL29, KLHL40, KLHL42, KLRK1, KMT2E, KRT18, KRT19, KRT7, LAMP3, LAMTOR2, LAMTOR4, LAPTM5, LBP, LCP2, LDHA, LDHD, LEF1, LGALS1, LGALS3, LGMN, LGR4, LHFPL2, LIMK2, LIPA, LIPJ, LIX1, LLGL2, LMO1, LNP1, LONP2, LPIN1, LPL, LPO, LPXN, LRATD1, LRATD2, LRBA, LRIF1, LRP3, LRRC1, LRRC25, LRRC26, LRRC28, LRRC66, LRRC8A, LRRC8D, LSM4, LTF, LY6E, LY6G6C, LY86, LYPD3, LYZ, MACROD1, MAGED2, MAGI1, MAGIX, MAML3, MAMLD1, MAP2, MAP3K13, MAP7, MAPK11, MAPK12, MAPK13, MAPK1IP1L, MAPK4, MAPK8IP1, MAPRE2, MARCKS, MBNL1, MCC, MCEE, MCRIP1, MED30, METTL22, METTL27, MFSD2A, MGME1, MGST2, MICALL2, MID1, MID1IP1, MILR1, MINDY1, MKS1, MKX, MLLT3, MMAB, MMP14, MMP15, MMP19, MOB1A, MOSPD1, MPC1, MPC2, MPV17, MPZL1, MRAS, MREG, MROH2B, MROH6, MRPL24, MRPL28, MRPL34, MRPL36, MRPL41, MRPS26, MRPS34, MRTO4, MSL2, MSMO1, MSRB2, MTAP, MTHFD2L, MTHFR, MTSS2, MUC1, MUC15, MVK, MVP, MXRA8, MYC, MYG1, MYL9, MYO10, MYO1E, MYO5B, MYOM1, NAA38, NANS, NAPG, NAPRT, NAXD, NCF2, NCKAP1L, NCOA4, NDRG1, NDRG4, NDST1, NDUFB7, NDUFS6, NDUFV1, NECTIN4, NEO1, NFAT5, NFATC2, NFIL3, NFIX, NFKBIL1, NHERF2, NIPAL2, NKG7, NLRP3, NOSTRIN, NOTCH4, NOTO, NPDC1, NPSR1, NR2F6, NR3C2, NRBP2, NRP2, NUBP2, NUDT16, NUDT16L1, NUDT2, NUDT22, NUPR1, NXNL2, NXPH3, NXT2, OASL, OAT, OLR1, OPLAH, ORAI1, ORAI3, OSBPL10, OSBPL5, OVOL1, OVOL2, P2RX3, P2RX6, P2RY10, P3H2, P3H3, PACS1, PACSIN3, PAFAH1B3, PAH, PAK4, PALM2AKAP2, PARD3, PARVA, PARVG, PATJ, PAXX, PBX1, PC, PCBD1, PCOLCE, PCP2, PDE4B, PDGFC, PDK3, PDXDC1, PDXK, PDZK1IP1, PEBP1, PEMT, PEX11B, PEX11G, PEX26, PFKFB2, PFKFB4, PGCKA1, PHB1, PHETA1, PHF12, PHLDB1, PHLDB3, PHLPP1, PHOX2A, PHPT1, PHYHD1, PIAS1, PICK1, PIGR, PIN4, PKDCC, PKM, PLA2G15, PLA2G7, PLA2R1, PLAC8, PLCD1, PLCD3, PLD3, PLEKHA2, PLEKHA5, PLEKHA7, PLEKHD1, PLEKHF1, PLIN2, PLIN3, PLOD3, PLP2, PLS3, PML, PMM1, PMVK, POLD2, POLR2F, POLR2L, POLR3D, POLR3K, POMC, POMK, POU2AF1, PPARG, PPFIA1, PPFIBP2, PPIA, PPP1R26, PPP1R35, PPP1R37, PPP1R3E, PPP1R7, PRKAA1, PRKAA2, PRKACB, PRKAR2B, PRKCQ, PRKCZ, PRKG2, PRKN, PRPSAP1, PRR15L, PRRX1, PRSS23, PRXL2A, PRXL2B, PSMB5, PSMC3, PSMG3, PTGER2, PTHLH, PTK7, PTPN12, PTPN21, PTPN7, PTPRF, PTPRK, PYCR1, PYCR3, PYROXD2, QDPR, RAB13, RAB15, RAB17, RAB25, RAB26, RAB34, RAB7B, RAB8B, RABAC1, RAC2, RAC3, RAD1, RAD51D, RAI14, RAI2, RALGPS2, RAMP2, RAP1GAP, RAPGEF5, RAPGEFL1, RARRES1, RASAL1, RASEF, RASGEF1C, RASGRP1, RASL11A, RASL11B, RASSF4, RASSF5, RBBP8NL, RBFA, RBM22, RBM38, RBM47, RBMS1, RCAN2, RCSD1, RDH13, RDX, REEP6, REL, REPIN1, RESF1, RETREG1, RGMA, RGS10, RGS20, RHOBTB3, RHOG, RHOU, RHPN2, RIMS4, RIPK4, RNASEH2C, RNF122, RNF13, RNF139, RNF145, RNF185, RNF19A, RNF208, RNF215, RNF38, RNF43, RNPEP, ROGDI, ROMO1, RORC, RPP25L, RPS19BP1, RPS27, RUNX2, RUNX3, RUSC2, RXRA, S100A10, S100A11, S100A14, S100B, S1PR1, SACK1F, SACK1H, SAMSN1, SAPCD2, SCARA3, SCARB1, SCARB2, SCD5, SCIMP, SCIN, SCN1B, SCNN1A, SCP2, SCPEP1, SCRIB, SDC2, SDHAF4, SEC16B, SEC62, SELENBP1, SELENOM, SELENOW, SELPLG, SERINC1, SERPINA1, SERPINB5, SERPINC1, SERPINE2, SERPING1, SETD7, SFR1, SFT2D2, SFXN3, SFXN5, SGCA, SGK1, SGPL1, SGPP2, SH2D2A, SH2D3A, SH3BP4, SH3BP5, SH3D19, SH3GLB2, SH3PXD2A, SH3RF1, SH3YL1, SHD, SHF, SHISA5, SHOC2, SHROOM1, SHROOM3, SIL1, SIVA1, SKAP1, SLC15A3, SLC16A1, SLC1A1, SLC1A2, SLC1A3, SLC22A16, SLC24A3, SLC25A1, SLC25A21, SLC25A22, SLC25A29, SLC25A4, SLC27A6, SLC28A1, SLC28A3, SLC29A1, SLC30A2, SLC34A2, SLC35A5, SLC35C1, SLC35D2, SLC37A2, SLC38A3, SLC39A14, SLC39A8, SLC40A1, SLC41A1, SLC44A3, SLC45A3, SLC5A1, SLC5A6, SLC5A9, SLC60A1, SLC67A1, SLC71A1, SLC7A4, SLC9A9, SLF2, SLX9, SMCO4, SMIM1, SMIM11, SMOC2, SND1, SNORC, SNRNP25, SNTB1, SNX10, SNX12, SNX7, SNX9, SOAT1, SOCS6, SORD, SOX10, SOX13, SPACDR, SPART, SPATA3, SPDEF, SPIC, SPINT1, SPINT2, SPMIP5, SPN, SPNS3, SPOCK2, SPP1, SPR, SPRY1, SPRYD4, SPSB2, SPTLC3, SRD5A1, SRGN, SRXN1, SSNA1, ST6GAL1, ST8SIA4, STAP1, STAP2, STARD10, STARD13, STARD8, STN1, STOM, STON2, STX10, STX7, SUGCT, SUSD3, SYNDIG1, SYNE3, SYNE4, SYNJ2, SYTL4, TAB2, TAGAP, TALDO1, TAMALIN, TANK, TAX1BP1, TBC1D14, TBC1D30, TBC1D4, TBC1D8, TBPL1, TCAF1, TCEAL8, TCF7, TCIM, TDRP, TECTB, TEF, TEKT2, TEPSIN, TFAP2A, TFAP2C, TFF2, TFF3, TFPI2, TGFBR3, TGIF1, TGM1, THRB, TIAL1, TIE1, TIMM22, TIMM8B, TIMP2, TINAGL1, TM4SF1, TMEM102, TMEM120B, TMEM121, TMEM125, TMEM131, TMEM141, TMEM150C, TMEM171, TMEM184A, TMEM186, TMEM219, TMEM232, TMEM245, TMEM25, TMEM35B, TMEM50A, TNFAIP8, TNFRSF21, TNFRSF6B, TNFSF8, TNNT2, TNRC18, TOM1L1, TOMM7, TOR4A, TOX, TP53BP2, TP53I13, TPD52L1, TPX2, TRABD, TRAF3IP2, TRAF3IP3, TRAPPC4, TREML1, TRIB2, TRIM10, TRIM46, TRIM68, TRIM7, TRIR, TRMT61A, TRPM8, TSEN54, TSKU, TSPAN11, TSPAN15, TSPAN19, TSR3, TTC23L, TTC39A, TTLL1, TTYH2, TUBB2A, TUBB2B, TUBB3, UBE2D3, UBL5, UBL7, UBXN11, UBXN6, UCP2, UGP2, UNC13B, UQCC5, UQCC6, USP43, USP54, VAMP8, VAPB, VASH1, VAV2, VDR, VIM, VOPP1, VPREB3, VPS36, VSIG4, VSTM1, VWF, WASHC5, WDR83OS, WIPF1, WIPI1, WNK2, WSB1, WWC1, WWC3, WWP1, XDH, ZBTB2, ZBTB42, ZBTB47, ZBTB7B, ZC3H7B, ZDHHC13, ZDHHC2, ZMAT5, ZNF184, ZNF185, ZNF213, ZNF219, ZNF280C, ZNF282, ZNF385A, ZNF641, ZNF707, ZNF800, ZNHIT1, ZYX

Column: pone.0211773.s004.xlsx-D90_V_D250_Kashmiri_S4b-Table_S4b_Differentially_expressed_genes_between_D90_mid_lactation_vs_D250_late_lactation_in_Kashmiri_cattle
Genes (438): ABHD17C, ABLIM3, ABTB2, ACKR3, ACOX2, ADGRF1, ADGRL2, ADORA2A, AFAP1L2, AGFG2, AIF1L, AKNA, ALDH1A1, AMOT, AMOTL2, ANK3, ANXA4, ANXA6, AOX1, AP1M2, ARFGEF3, ARHGAP21, ARHGAP32, ARHGAP5, ARHGAP9, ARHGDIB, ARHGEF12, ARHGEF16, ARHGEF28, ARHGEF5, ARHGEF7, ARL15, ASF1B, ASIC1, ATP10A, ATP9A, B3GNT6, B3GNT7, B4GALT6, BCKDHA, BGN, C1orf210, C2orf72, C3orf52, C6orf132, CA8, CADPS2, CALB1, CALD1, CALY, CARD11, CARMIL1, CAV1, CBX4, CCDC13, CCDC152, CCDC170, CCL4, CCL5, CCN1, CCND3, CCR7, CCR9, CD2, CD247, CD28, CD300E, CD3D, CD3E, CD4, CD48, CD5, CD7, CD79A, CD96, CDC42BPA, CDC42BPG, CDC42EP1, CDH1, CDH24, CDK18, CDKN1A, CDKN2D, CENPE, CENPM, CFAP97, CGN, CGNL1, CHST2, CLDN1, CLDN23, CLDN4, CLDN8, CORO1A, CPE, CRISP3, CRISPLD2, CRTAM, CSRNP1, CTF1, CTNNA1, CTNNAL1, CTNND1, CTSW, CTTN, CUEDC1, CYB5A, DAB2IP, DCN, DCXR, DDAH1, DDR1, DENND2B, DGCR8, DGKH, DMP1, DOCK1, DOCK4, DPYD, DSC2, DSG2, DSP, DTX4, DUSP2, EFHC1, EFHD1, EGFR, EHF, EHHADH, ELMO3, EMID1, EMP2, ENAH, ENPP3, EPB41L4B, EPS8L1, ERBB2, ERBB3, ERF, ESR1, ESRP1, ETNK2, EVPL, EYA2, F11R, F3, FAM107A, FAM162A, FAM222A, FARP1, FBLIM1, FERMT2, FGD3, FLT3LG, FN1, FNBP1L, FYN, GAB1, GALC, GALM, GCAT, GCK, GCSAM, GFI1, GGT7, GJA1, GMFG, GNA11, GNAQ, GPR132, GPRC5A, GPT2, GRAMD2A, GRHL1, GRHL3, GSTP1, GUCY1A1, GYPC, H1-0, H1-10, H2AC17, H2AC20, H2AX, HHATL, HIBADH, HIC1, HOMER2, HPGD, HR, HSPB8, ID2, IDH1, IDH2, IDS, IFI6, IFT46, IGFBP4, IL16, IL1R1, IL21R, IL27RA, IL2RB, IL2RG, IQCN, IQSEC2, IRF4, IRF6, IRS1, ITGB7, ITSN1, JMJD6, JUNB, JUP, KANK1, KAZN, KDF1, KIAA1217, KIF22, KLF15, KLF4, KLHL40, KREMEN1, KRT80, LAG3, LAMC2, LAT, LCK, LGR4, LIPH, LMO7, LPXN, LRATD1, LRATD2, LRP3, LRRC2, LSP1, LTB, LY6E, LYPD5, MACC1, MADD, MAGI1, MAL2, MALL, MAP1LC3A, MAP2, MAP3K13, MAP4K1, MAPK13, MAPK4, MARVELD2, MBNL3, ME1, MET, METRNL, MMP15, MRTFB, MYO10, MYO5B, MYO6, MYOM1, N4BP3, NAPRT, NAV3, NCKAP1, NCOR2, NCR3, NDRG1, NDRG4, NDST1, NEBL, NECTIN4, NES, NFIB, NIPAL2, NKG7, NOP53, NPPB, NR3C2, NR4A1, NSMCE3, NUP210, OCLN, OCRL, OSBPL1A, OSBPL5, OVOL1, P2RY8, PAH, PALLD, PALMD, PAPSS2, PARVA, PARVG, PATJ, PBX1, PDCD1, PDIA4, PDLIM5, PEAR1, PER1, PFN2, PGM2, PHLDB2, PIK3IP1, PKD2, PKD2L1, PKP1, PKP2, PLCE1, PLEKHF1, PODXL, PPFIBP1, PPFIBP2, PPIB, PPIF, PPP1R9A, PRDX4, PRF1, PRICKLE1, PRKD1, PRKG2, PROM2, PSTPIP1, PTPN14, PTPN21, PTPN7, PTPRCAP, PVRIG, QSOX1, RAB13, RAB15, RAB25, RAC2, RAI14, RAPGEFL1, RASA3, RASEF, RASL11A, RASSF4, RASSF6, RBBP8NL, RCN3, RDX, RGS1, RGS3, RHBG, RILPL2, RIPK4, RND3, RNF122, RUNDC3B, RUNX3, RUSC2, SELENBP1, SERTAD1, SETD7, SH2D2A, SH2D4A, SH3BGRL2, SH3BP4, SH3D19, SH3PXD2A, SHROOM3, SIT1, SLA, SLBP, SLC10A6, SLC1A1, SLC27A6, SLC36A4, SLC60A1, SLC7A8, SMAD1, SMAD5, SMARCA1, SOX10, SOX13, SPART, SPRED1, SPRY2, SPTLC3, STARD10, STBD1, STN1, STON2, STRIP2, SYT17, SYTL3, TACC2, TACSTD2, TAGAP, TAMALIN, TBC1D10C, TBX3, TC2N, TCEAL1, TDRP, TEAD1, TFAP2A, TFF3, THBS1, THRB, TJP1, TM4SF5, TMEM45B, TMPRSS4, TMUB1, TNFAIP3, TNFRSF21, TNFSF9, TNS4, TOM1L1, TOR3A, TP53BP2, TP73, TRAF1, TRIM2, TRIM46, TRPV6, TUBA4A, UACA, UBD, UBE2S, UCHL1, UCP2, UNC13B, USP43, USP54, USP6NL, VLDLR, VOPP1, VPS36, VSTM2L, WWC1, XDH, YPEL3, ZFHX3

Column: pone.0211773.s004.xlsx-D15_V_D250_Kashmiri_S4c-Table_S4c_Significantly_differentially_expressed_genes_between_D15_early_lactation_vs_D90_mid_lactation_in_Kashmiri_cattle
Genes (638): ABCA1, ACCS, ADAMTS8, ADAP2, ADCY6, ADGRF5, ADTRP, AFF4, AGO3, AGRN, AHNAK, AIMP1, ALDH1A3, ALOX5, ANLN, ANP32B, ANTKMT, ANXA1, APOE, AQP3, AREG, ARHGEF40, ARL5B, ARSB, ARSI, ASAP1, ASB11, ASCL2, ASPM, ATF6, ATOSA, ATP11C, ATP2B1, ATP2B4, ATP2C2, ATP6V0A1, ATP6V0D2, AXL, AZGP1, B3GALT6, B4GALNT3, B4GALT6, BAD, BANF1, BARX2, BCAP31, BCL2L14, BCL2L15, BEX5, BGN, BID, BLNK, BOC, C1QTNF1, C1orf115, C6orf132, C9orf72, CA6, CACFD1, CALCRL, CAPN3, CAPN6, CAPZA1, CAV1, CBLL1, CCDC107, CCDC160, CCDC61, CCL2, CCL22, CCL4, CCL5, CCN1, CCNT2, CCR2, CCSER2, CD163, CD2BP2, CD300E, CD320, CD59, CD68, CD74, CD86, CDH4, CDKN1C, CEACAM1, CENPE, CFAP36, CHD1, CHID1, CHLSN, CHMP4A, CHN1, CHPF2, CHST2, CKS2, CLDN1, CLDN3, CLEC3B, CLEC5A, CLTB, CMKLR1, CNN3, CNTFR, COL25A1, COL5A3, COMMD5, COPRS, COX19, CPED1, CPM, CRABP2, CREB3L3, CRISP3, CSF1R, CSKMT, CTPS1, CTSA, CTSB, CTSC, CTTNBP2NL, CUBN, CX3CR1, CXCL12, CYP11A1, CYP2S1, DAZAP2, DBNDD2, DCN, DDRGK1, DDT, DEGS1, DENND11, DGCR8, DHRS13, DHRS7B, DHRS9, DMKN, DMP1, DMXL1, DNLZ, DOCK4, DPY19L1, DPYSL2, DSE, DTYMK, DYNLT3, EBNA1BP2, ECT2, EDNRB, EEA1, EEF1B2, EGR1, EHD3, EIF1, ELAPOR1, EMB, EMC10, EMP1, EMP2, ENC1, ENDOG, ENPP1, ENPP3, ENTREP1, EPHA2, EPS8, ERBIN, ERGIC3, ERMP1, ERO1A, ERP29, ESR1, EVA1B, EVPL, EXOC6B, EXOSC7, FABP4, FABP5, FADD, FADS3, FAM181B, FAM229A, FAM3C, FAM78A, FAU, FBXL12, FCAMR, FCER2, FCMR, FGD4, FHOD3, FKBP15, FLT3LG, FN1, FSTL3, G0S2, GADD45G, GALC, GATD1, GATM, GBE1, GCFC2, GCK, GJA1, GM2A, GNPDA1, GNPTAB, GNPTG, GNS, GP2, GPANK1, GPNMB, GPR137B, GPR155, GPR68, GPRC5A, GPRC5B, GPX2, GRAMD1A, GRIP1, GRK3, GRN, GSKIP, GSS, GYS1, GZMM, H1-10, H2AJ, HACD2, HACD4, HCRTR1, HES6, HHIPL2, HIC1, HIF1A, HM13, HNMT, HPN, HTRA1, IDE, IDUA, IFI30, IFRD1, IFRD2, IL17RC, IQCN, IRX1, IRX3, ISG15, ITGAM, ITGB5, JOSD2, KCNF1, KCNK1, KCNK5, KCTD12, KIAA2013, KIF11, KIF1B, KLF15, KLF4, KLHL29, KLHL40, KREMEN1, KRT18, KRT80, LBP, LDAF1, LDHA, LGALS1, LGALS3, LGMN, LHFPL2, LIMK2, LIPA, LIPH, LMO1, LMO7, LPGAT1, LPO, LRIF1, LRP4, LRRC66, LRRC8A, LRRC8B, LTBP2, LY6G6C, LYPD3, LYZ, MACC1, MAFB, MAP2, MAPK8IP1, MARCKS, MBOAT1, MCC, MEF2A, MEF2C, MERTK, MET, METRNL, METTL22, METTL27, MGLL, MICALL2, MITF, MKX, MLLT10, MMP14, MMP19, MOB1A, MOB3B, MRAP2, MRAS, MRC1, MRC2, MREG, MRM1, MROH2B, MRPL40, MRPL41, MRPL52, MRPL9, MRPS26, MRPS34, MS4A7, MTAP, MXD4, MYDGF, MYO1E, MYOF, NAA38, NBEAL1, NCEH1, NCF2, NDUFB7, NEDD4, NENF, NFAT5, NFKBIL1, NLRP1, NLRP3, NLRX1, NME3, NOP53, NOSIP, NPPB, NR2F6, NRP1, NRP2, NTN4, NUBP2, NUDT16, NUSAP1, NXT2, OLR1, ORAI1, OXR1, P3H3, P4HA1, PABIR2, PALM2AKAP2, PALMD, PAM, PAQR8, PARM1, PAXX, PBX4, PCP2, PDCD6IP, PDK4, PEAK1, PEAR1, PEMT, PFKFB4, PFN2, PGP, PHACTR4, PHPT1, PIAS1, PID1, PIGR, PIK3IP1, PIKFYVE, PIM3, PIN1, PKIB, PKIG, PLA2G15, PLA2G7, PLA2R1, PLEKHA4, PLK2, PLP2, PLS3, POLK, POLR2L, POMC, POU2AF1, PPARG, PPIB, PPP1R35, PPP1R3C, PROM2, PRR5, PRXL2A, PRXL2B, PSMB10, PSMB8, PSMG3, PSMG4, PTAFR, PTPN18, PTPRCAP, PTPRT, QSER1, QSOX1, RAB31, RAB7B, RAB8B, RABAC1, RABIF, RABL6, RAD1, RALGAPA1, RALGPS2, RAMP2, RAP1GAP2, RARRES1, RBMS1, RBP4, RETREG1, REX1BD, RFX7, RGL1, RGS20, RHOBTB2, RHOU, RICTOR, RIDA, RND3, RNF111, RNF13, RNF19A, RNF215, RNF38, RP2, RPL13, RPP25L, RPS15, RPS19, RPS28, RPS29, RPS6, RPS7, RPS9, RSPRY1, S100A10, S100A11, S100A12, SAPCD2, SAYSD1, SCAND1, SCARB2, SCIMP, SCIN, SCN1B, SCNN1G, SCPEP1, SDC2, SDF2L1, SDHAF1, SEC31A, SELENOM, SELENOW, SERPINB8, SERPINC1, SERPING1, SERTAD1, SFXN3, SGCA, SGK1, SGPL1, SH3TC1, SHD, SHISA5, SHOC2, SIL1, SIVA1, SKAP2, SLC18B1, SLC1A3, SLC23A2, SLC25A24, SLC27A6, SLC30A2, SLC34A2, SLC35A5, SLC35D2, SLC36A4, SLC37A1, SLC37A2, SLC38A2, SLC40A1, SLC44A1, SLC44A4, SLC45A3, SLC6A12, SLF2, SLX9, SMARCD1, SMCO3, SMCO4, SNCAIP, SNRNP25, SNTB1, SNX10, SNX24, SOAT1, SP3, SPAG1, SPATA3, SPIC, SPRING1, SREBF1, SRXN1, SSNA1, SSR2, STAP1, STOM, STT3B, STX7, SYNE3, SYNPR, SYT17, TAB2, TACSTD2, TAL1, TAOK1, TBC1D23, TBC1D4, TBL1XR1, TBX3, TC2N, TECTB, TEDC1, TENT5A, TFAP2C, TFEC, TFF2, TFF3, TFPI2, TGM1, THAP3, THBS1, TIE1, TIMM29, TINAGL1, TLR4, TLR7, TM4SF1, TM4SF5, TMED3, TMEM106A, TMEM121, TMEM131, TMEM141, TMEM160, TMEM219, TMEM232, TMEM26, TMEM45B, TMEM51, TMX3, TNFRSF6B, TNFSF15, TNFSF9, TNRC18, TOP2A, TOR2A, TOR4A, TP53I13, TPBG, TPGS1, TRABD, TRAF2, TRAF3IP3, TRAPPC5, TREML1, TRIR, TRMT61A, TSKU, TSNARE1, TSPAN11, TSPAN15, TTYH2, TUBB2B, TUSC1, TYK2, UBA6, UBE2D3, UBE2S, UBL4B, UBL5, UBXN1, UCK1, UGCG, UQCC3, UQCC4, USP26, VASH1, VEZF1, VIM, VNN1, VSIG4, VSTM1, VTA1, VWA5A, VWF, WDFY3, WDFY4, WDR7, WDR74, WSB1, XG, XRN1, ZBTB42, ZDHHC13, ZDHHC2, ZEB2, ZFP36L1, ZNF292, ZNF385A, ZNF444, ZNHIT2, ZXDC

Column: pone.0211773.s004.xlsx-D15_vs_D90_Jersey_S4d-Table_S4d_Differentially_expressed_genes_between_D15_early_lactation_vs_D90_mid_lactation_in_Jersey_cattle
Genes (792): AAMDC, ABCD4, ABCG2, ABHD11, ABHD12, ABHD13, ABHD17C, ACACA, ACER3, ACOD1, ACOT8, ACOX2, ACSS2, ADGRF1, ADGRG5, ADH5, ADIRF, AFF4, AGT, AGTRAP, ALAD, ALCAM, ALDH3B2, ALKBH7, AMOTL1, ANKRD33B, ANTKMT, AP1M2, AP1S1, AQP3, AQP9, ARHGEF16, ARHGEF5, ARID5B, ARL4D, ARMC9, ARRDC4, ASB11, ASB2, ASCL2, ASH1L, ATF1, ATP13A3, ATP2C2, ATP5F1D, ATP6V1A, ATP6V1C2, AZGP1, B4GALNT3, BAD, BATF3, BAZ1A, BCAS1, BCL2A1, BCL9L, BCR, BDH1, BEND5, BICDL2, BID, BLZF1, BSPRY, BTBD3, BTG1, BTG3, BTRC, C18orf32, C1QC, C2orf72, C2orf80, C9orf72, CA8, CADPS2, CALCA, CAMSAP3, CAPN6, CAPZA1, CAPZA2, CARS2, CASP4, CAVIN1, CBLC, CCDC102A, CCDC13, CCDC146, CCDC186, CCL2, CCL20, CCL22, CCL4, CCL8, CCNJ, CCNL1, CCR7, CCRL2, CD164, CD320, CD40, CD68, CD69, CD83, CDA, CDC25A, CDC42, CDC42EP1, CDC42EP4, CDCA3, CDCA7L, CDH16, CDK10, CDK18, CDK5, CDKN1C, CERS6, CES2, CGN, CH25H, CHAF1A, CHCHD6, CHD1, CITED4, CKAP2L, CLDN3, CLDN4, CLDN7, CLEC5A, CLK2, CLK4, CLMN, CLPP, CLTB, CMPK2, CNOT2, CNTFR, COL18A1, COL9A1, COQ8A, CPLANE2, CPTP, CRACR2B, CREB1, CREB3L1, CREBBP, CRISPLD2, CRYAB, CSF1, CSRP1, CTSW, CTTN, CTTNBP2NL, CUEDC1, CXCR4, CYB561, CYBB, CYLD, CYP27B1, CYP51A1, DAB2, DAB2IP, DAZAP2, DBNDD2, DCTPP1, DDT, DEGS1, DENND2B, DENND6B, DGCR8, DGLUCY, DHRS11, DLC1, DLG3, DMXL2, DNAJB9, DNAJC12, DNLZ, DNPH1, DSP, DSTN, DUSP23, DYNLT1, DYNLT3, EBI3, EDNRB, EEA1, EEFSEC, EFHC1, EFHD1, EGR2, EHF, EHHADH, EIF1, ELF3, ELF5, ELMO3, ELOVL5, EMID1, EMP1, ENTREP1, EP300, EPB41L1, EPB41L4A, EPC2, EPG5, EPHB3, EPS8L1, ERBB2, ERO1A, ERP44, ETNK2, EVA1B, EVI2B, EXOSC4, EXOSC5, F3, FABP3, FADD, FAM107A, FAM110A, FAM174B, FARP1, FASN, FBLIM1, FCAMR, FEM1C, FFAR2, FGD2, FGFBP1, FGR, FHL2, FIBP, FMNL3, FOSB, FRAT2, FSCN1, FXYD6, FYB1, GAB3, GADD45B, GALM, GAMT, GAPT, GARIN4, GATA3, GATD1, GBE1, GCAT, GCHFR, GCK, GFER, GFUS, GGPS1, GLRX5, GNAI3, GNAO1, GNS, GOLGA7, GP2, GPAM, GPBP1, GPNMB, GPR155, GPR183, GPR4, GPR65, GPR68, GPR84, GPRC5B, GPRC5C, GPT2, GPX3, GRAMD2A, GRB7, GRHL1, GRTP1, GSAP, GSS, GSTM3, GTF2A1, GTF2B, H1-0, H1-10, HACD2, HACD4, HBEGF, HDAC10, HEBP2, HES2, HES4, HES7, HHATL, HHIPL2, HIF1A, HIPK3, HLF, HMGCS1, HNMT, HOMER2, HOOK2, HPN, HS3ST6, HSD17B10, HSD17B12, IFI6, IFNAR2, IFRD2, IGSF5, IL15, IL1A, IL1B, IL1RAP, IL20, IL36A, INHBA, INKA1, INTS6, IRAK2, IRAK3, IRF6, IRS1, IRX1, IRX3, IRX5, ISM2, ISOC2, ITGA8, ITM2C, JAG1, JAM2, JOSD2, JUP, KAT6A, KCNK1, KCNK5, KDF1, KDM7A, KGD4, KHDRBS3, KLF10, KLF15, KLF7, KLHDC7A, KLHL21, KLHL40, KLHL8, KMT2E, KRT1, KRT16, KRT18, KRT19, KRT24, KRT7, LAMB3, LAMP2, LAMP3, LAMTOR3, LBP, LCP2, LDHA, LDLR, LLGL2, LPAR5, LPO, LRATD1, LRIF1, LRP3, LRRC1, LRRC20, LRRC28, LY6E, LY96, LYPD8, LYZ, MAB21L4, MAF, MAGI1, MAGIX, MAMLD1, MAOA, MAP3K8, MAPK13, MAPK4, MAPK6, MAPK8IP1, MCEMP1, MCM2, MCM3, MCOLN3, MDFI, MED13, MEFV, MEMO1, METTL22, METTL27, MFGE8, MGLL, MICALL2, MID1, MLPH, MOB1A, MORC3, MR1, MRC1, MREG, MRPL11, MRPL28, MRPL34, MRPL40, MRPL41, MRPS26, MRPS34, MS4A8, MSMO1, MUC1, MUC15, MUC20, MVB12A, MVK, MXD3, N4BP1, NAIP, NAMPT, NAPRT, NCF4, NCOA2, NCR3, NDRG4, NDUFB7, NDUFS6, NEBL, NELL2, NENF, NFAT5, NFKB1, NFKB2, NFKBIA, NFKBIL1, NINJ1, NIPAL2, NLRC4, NLRP12, NLRP3, NME3, NMUR2, NOCT, NOP53, NOS2, NPDC1, NQO2, NR2F6, NR3C2, NUBP2, NUDT22, NUP155, NXN, NXPH4, NXT2, OCSTAMP, OLFM4, OLR1, OSBPL10, OSBPL8, OVOL1, OVOL2, OXR1, P2RY14, P3H3, P4HA1, PACSIN3, PAH, PAK4, PALM2AKAP2, PAN3, PAPOLG, PARP8, PATJ, PAXX, PC, PCBD1, PCBP1, PCBP4, PCDH1, PCOLCE, PCP2, PDCD1, PDCD4, PDE4B, PDLIM1, PDPN, PELI1, PEMT, PGM2, PHGDH, PIAS1, PICALM, PIGR, PIM1, PLA2G7, PLAU, PLEK, PLEKHB1, PLEKHD1, PLK2, PLP2, PLXNA1, PMEPA1, PMM1, PNRC1, POLD2, POLI, POLR2A, POLR2F, POLR2K, POLR2L, PPBP, PPIF, PPP1R14D, PPP1R35, PPP1R3C, PPTC7, PRDM1, PRDX1, PRKAA1, PRKAR1B, PRKCD, PRKCZ, PRKG2, PRMT6, PROM1, PRR5, PRSS23, PRXL2B, PSEN1, PSMB10, PSMG3, PSMG4, PSTPIP2, PTEN, PTGDS, PTGS2, PTHLH, PTPN12, PTPN18, PTPRCAP, PTX3, PUM2, PXN, PYCR3, QDPR, QSOX1, RAB13, RAB15, RAB25, RAB34, RAB8B, RABL6, RAC3, RAP1B, RAPGEFL1, RASA2, RASAL1, RASEF, RASGEF1B, RASL11B, RASSF2, RASSF4, RBBP8NL, RBP4, REEP6, REL, RETN, RETREG1, REX1BD, RHOD, RHOH, RHOU, RHPN2, RIDA, RILPL2, RIPK4, RNASEH2C, RND1, RNF13, RNF19A, RNF2, RNF41, RNPEP, ROGDI, RPS15, RPS28, RPS29, RPS6, RRAD, RSAD2, RSPRY1, RTKN, S100A14, S100A16, S100A2, S100B, SACK1F, SAMSN1, SAPCD2, SBNO1, SCAND1, SCAPER, SCARA3, SCN1B, SCNN1D, SCYL2, SDC2, SDCBP, SDHAF1, SELENBP1, SELENOM, SERINC1, SERPINB5, SERPINE1, SERPING1, SFN, SGK1, SH3BP4, SH3GLB1, SH3GLB2, SHD, SHF, SHOC2, SHROOM1, SHROOM3, SIVA1, SKAP2, SKIL, SLC13A3, SLC22A16, SLC25A19, SLC25A29, SLC25A4, SLC27A6, SLC28A1, SLC29A1, SLC2A4RG, SLC2A6, SLC30A2, SLC34A2, SLC38A3, SLC46A2, SLC5A9, SLC60A1, SLC6A12, SLC71A1, SLC7A4, SLX9, SMCO4, SMIM1, SNRNP25, SNTB1, SNX10, SOAT1, SOX10, SOX13, SPATA3, SPINT1, SPINT2, SPNS3, SPSB2, SPX, SRM, SRXN1, SSNA1, ST14, ST3GAL6, STAP2, STARD10, STEAP4, STRA8, STX10, STX11, STX1B, STX7, SUCO, SUSD6, SYNE4, SYPL1, SYT17, TAB2, TACSTD2, TAGLN, TANK, TAOK1, TASL, TBC1D23, TBC1D2B, TBC1D4, TBC1D8, TBC1D9, TBK1, TBPL1, TCIM, TCN1, TECTB, TEF, TEPSIN, TESK1, TFAP2A, TFAP2C, TFEC, TFF3, TGFBR3, TIMP3, TK1, TLE5, TLR4, TM4SF18, TMC5, TMEM102, TMEM106A, TMEM125, TMEM141, TMEM160, TMEM167A, TMEM171, TMEM204, TMEM25, TMEM41B, TMOD4, TMPRSS2, TMSB4X, TNFAIP3, TNFAIP6, TNFAIP8, TNFRSF21, TNFSF15, TNFSF8, TNFSF9, TOM1L1, TOR4A, TP53BP2, TP53I13, TP53RK, TPD52L1, TPPP3, TRABD, TRAF1, TRAF3IP3, TRAF4, TRIM29, TRMT61A, TSPAN15, TSPYL4, TYK2, UBE2D1, UBE2D3, UBE2W, UBL7, UNC13B, UQCC3, UQCC5, USP12, USP15, VAMP5, VAMP8, VAV2, VCAN, VEGFA, VEZF1, VILL, VIPR1, VPS54, VTA1, WAC, WFDC2, WWC1, XRN1, YIPF4, YIPF5, ZBTB42, ZBTB46, ZBTB47, ZC3H12A, ZC3H7B, ZCCHC10, ZEB2, ZFP36, ZFP36L1, ZMIZ1, ZNF185, ZNF207, ZNF263, ZNF292, ZNF385A, ZNF444, ZNF641, ZNHIT1

Column: pone.0211773.s004.xlsx-D90_vs_D250_Jersey_S4e-Table_S4e_Differentially_expressed_genes_between_D90_mid_lactation_vs_D250_late_lactation_in_Jersey_cattle
Genes (402): ABCA6, ABCB11, ABCG1, ABCG2, ACACA, ACOT11, ACOX2, ACVR1B, ADAM19, ADGRF1, ADGRG3, AGAP2, AKAP13, AMPD3, ANGPTL4, ANKFY1, ANXA3, AOAH, AP1M2, APOE, ARFGEF3, ARHGAP15, ARHGEF16, ARID4B, ARL15, ARSG, ASB11, ATP2C2, ATP9A, AVIL, AZGP1, B4GALNT3, B4GALT1, BACH1, BACH2, BCAS1, BHLHE40, BICRA, BLVRB, BNC2, BSPRY, BST1, BTBD8, BTC, C1QA, C1QB, C1QC, C1RL, C2orf72, CA4, CA8, CADPS2, CAMKK1, CAMSAP3, CASS4, CAVIN1, CCDC13, CCDC186, CCL17, CCL22, CCL24, CCL5, CCM2L, CCNL1, CCR2, CCR7, CD300LB, CD48, CDC42EP4, CDK18, CELSR2, CEP120, CGN, CH25H, CHD1, CHSY1, CITED4, CLDN1, CLIP1, CLMN, COL6A3, COL9A1, COX4I2, CPD, CREB3L1, CRISP3, CRTC3, CUEDC1, CYB561, CYFIP2, CYP27A1, DAB2IP, DAGLA, DDAH1, DENND10, DENND2B, DEUP1, DHRS13, DIXDC1, DLG3, DNAJC12, DNASE2, DNER, DPYD, DSP, E2F2, E2F3, EBI3, EFHB, EFHC1, EFHD1, EGR1, EHF, EHHADH, ELF5, ELMO3, ELN, EMID1, ENPP3, EOGT, EPB41L1, EPB41L4A, ESR1, ESRP1, ETNK1, ETNK2, F5, FABP5, FAM107A, FAM174B, FARP1, FASN, FBLIM1, FEM1C, FERMT2, FFAR2, FGFBP1, FGG, FLOT2, FSCN1, FXYD6, GABARAPL1, GALM, GAS6, GCA, GCAT, GCK, GDPD1, GM2A, GNG8, GP2, GPAM, GPAT3, GPT2, GRAMD1C, GRAMD2A, GRHL1, GSTM3, GTPBP1, GUCY1A1, H1-0, HELZ, HHATL, HHIPL2, HIP1R, HIPK3, HLF, HOMER2, HPGD, HPN, HRH2, HSPB6, HSPH1, IFI6, IFIH1, IGF2R, IGSF5, IL1R1, IL1RAP, IL20RA, IL2RA, IL9, IRX1, IRX3, ITGA9, ITPR1, IVNS1ABP, JAK2, JAM3, JUP, KAT2B, KCTD12, KDM3B, KDM4A, KHDRBS3, KIAA1217, KLHL22, KLHL40, KREMEN1, KRT19, KRT24, KRT7, LALBA, LGR4, LIMK2, LMNB1, LPCAT2, LPO, LRATD2, LRRC1, LTB4R, LTC4S, LY6D, MAGI1, MAPK13, MAPK4, MCC, MFGE8, MID1, MMP9, MS4A3, MS4A7, MUC15, MYH10, MYO5B, MYRFL, NAPRT, NCR1, NEBL, NELL2, NEO1, NFIB, NFIL3, NIN, NIPAL2, NIPAL4, NOSTRIN, NR3C2, NRIP1, NUDT7, NXPH4, NYX, OSBPL10, OSCP1, OSM, OVOL2, PAH, PATJ, PBX1, PHF12, PIGR, PLA2G7, PLEKHB1, PLEKHD1, PPP1R12A, PPP1R16B, PPP1R3C, PRKCB, PRKCE, PRKG2, PROM1, PROX1, PRSS23, PXK, QTMAN, RAB11FIP2, RAB13, RAB15, RAB25, RAB31, RAB8B, RAP1GAP2, RAPGEFL1, RARRES1, RASEF, RASGRF1, RBBP8NL, RBM47, RC3H2, REEP6, REM2, RETREG1, RHOU, RHPN2, RNASE10, RNF144B, RNF149, RRP8, RUBCNL, RUNDC3B, RYR1, S100B, SACK1F, SAMD9, SCAPER, SCARF2, SCN1B, SCNN1A, SCNN1G, SDC2, SDF2L1, SELENBP1, SENP2, SERPINB5, SESN2, SGPP1, SH2D3C, SH3BGRL2, SH3BP4, SH3D19, SH3RF2, SHD, SHF, SHROOM4, SLA, SLAMF6, SLC1A1, SLC22A14, SLC22A16, SLC25A16, SLC25A21, SLC25A33, SLC25A37, SLC27A6, SLC28A3, SLC34A2, SLC38A3, SLC40A1, SLC44A2, SLC46A3, SLC5A1, SLC5A9, SLC60A1, SLC7A4, SLC8A1, SLCO1A2, SLCO4A1, SMUG1, SNAPC1, SNTB1, SNX18, SOCS3, SOX10, SPATA3, SPINT2, SPRR3, SPTLC3, STAP2, STK17B, STK38L, SWT1, SYT17, TARS1, TBC1D4, TBXAS1, TC2N, TEAD1, TEC, TECTB, TFAP2A, TFB1M, TFF3, THBD, THEMIS2, TIMP1, TLE3, TM4SF1, TM4SF18, TMC5, TMEM125, TMEM171, TMF1, TMPRSS3, TNFRSF8, TOM1L1, TPD52L1, TRAF3IP3, TRIM2, TRIM46, TRPV2, TSPAN2, TSPYL1, TTR, TUBB6, UBAP1, UBE2G1, UBE2H, UBR1, UGCG, UGP2, UNC13B, VASH1, VGF, VIPR1, VPS54, WDCP, WWC1, XIRP1, YES1, ZBTB47, ZKSCAN1, ZNF792
